Paper: PMC12751675
Source: Rummagene, which extracts columns of genes from supplementary tables. Genes are given as human symbols even where the study used another organism, and not in the table's order.

Column: 13045_2025_Article_1763.nxml-Table_1-Molecules
Genes (10): AIM2, GSDMD, HDAC2, HOXC8, METTL3, NCF4, RNF213, RSPO3, SLC6A13, ZNFX1
